Paper: PMC12653038
Source: Rummagene, which extracts columns of genes from supplementary tables. Genes are given as human symbols even where the study used another organism, and not in the table's order.

Column: ijms-26-11219.nxml-Table_2-Gene_Symbol; ijms-26-11219.nxml-Table_4-Genes; ijms-26-11219.nxml-Table_5-Genes; ijms-26-11219.nxml-Table_7-RefFinder
Genes (8): ACTB B2M GAPDH HPRT1 PPIA RPL13A UBC YWHAZ

Column: ijms-26-11219.nxml-Table_6-Rank
Genes (6): ACTB B2M GAPDH RPL13A UBC YWHAZ

Column: ijms-26-11219.nxml-Table_6-NormFinder; ijms-26-11219.nxml-Table_7-Unnamed_5
Genes (7): ACTB B2M GAPDH HPRT1 PPIA RPL13A UBC

Column: ijms-26-11219.nxml-Table_6-Unnamed_5; ijms-26-11219.nxml-Table_7-Unnamed_7
Genes (7): ACTB B2M GAPDH HPRT1 RPL13A UBC YWHAZ

Column: ijms-26-11219.nxml-Table_7-Rank
Genes (7): B2M GAPDH HPRT1 PPIA RPL13A UBC YWHAZ
